Gene lists read by software from the paper's tables and supplementary files (Rummagene). Names were converted to human gene symbols, whatever the organism studied; row order is not kept.

Genes (10): CALHM2 CHRNB1 CLIC5 DUSP7 FUT7 MYC NFKB2 NLRP3 TIPE2 UNG
Column: medi-105-e47467-s001.xlsx-Supplementary_Table_S1-SYMBOL; medi-105-e47467-s001.xlsx-Supplementary_Table_S1-ENSEMBL

Paper: PMC12885742
